Paper: PMC10363146 (part 15 of 27)
Source: Rummagene, which extracts columns of genes from supplementary tables. Genes are given as human symbols even where the study used another organism, and not in the table's order.

Column: 41598_2023_38681_MOESM1_ESM.pdf-422-DPF3
Caption: statistically significant increase of Myc in normal compared to tumour tissue (Supplementary file, Fig. **S1**)  Supplementary Information
Genes (20): ADSS2 BCL6 CACNB4 DNTTIP2 FOXD2 GMPR KCNQ1 MAP3K14 MFSD2B MPHOSPH9 NRG3 PAQR3 RAPH1 RECK RUMY4 SLC19A2 SOX2 SPTLC3 YBX1 ZNF543

Column: 41598_2023_38681_MOESM1_ESM.pdf-422-NEIL2
Caption: statistically significant increase of Myc in normal compared to tumour tissue (Supplementary file, Fig. **S1**)  Supplementary Information
Genes (18): CCNE1 ELAVL3 EPC1 FBXL4 GRIA2 KLF6 MBOAT1 MIA2 NCEH1 NUP62 PPP1R3D PSMB5 SCNN1A SMAD2 SMG5 SYNGR2 TBC1D14 ZNF704

Column: 41598_2023_38681_MOESM1_ESM.pdf-422-PLEKHG1
Caption: statistically significant increase of Myc in normal compared to tumour tissue (Supplementary file, Fig. **S1**)  Supplementary Information
Genes (18): ACLY ALPP ATL2 CDCA8 GAA GPN2 IGSF3 ILF2 LHX3 MRPL15 PCDH7 SLC38A7 SPATA6 TNXB UBASH3B USP34 VKORC1L1 ZNF134

Column: 41598_2023_38681_MOESM1_ESM.pdf-422-FOLR2
Caption: statistically significant increase of Myc in normal compared to tumour tissue (Supplementary file, Fig. **S1**)  Supplementary Information
Genes (19): AMPH ANGPT1 BTG2 CEP20 CLDN16 DLL1 ELN FZD10 GEMIN4 HDAC3 NPBWR1 NUDT16L1 PAQR4 PMP2 RABL3 SLC30A9 SLC5A12 SYVN1 ZWINT

Column: 41598_2023_38681_MOESM1_ESM.pdf-422-SH3BP5
Caption: statistically significant increase of Myc in normal compared to tumour tissue (Supplementary file, Fig. **S1**)  Supplementary Information
Genes (17): CASP3 CCT8 CPSF2 EFHB HEXIM1 KLHDC8A LAP3 LPIN2 MAT1A MFSD1 NBPF1 PCNA PPA1 RAB6B RBL1 SH3TC2 TRAPPC9

Column: 41598_2023_38681_MOESM1_ESM.pdf-422-PAK7
Caption: statistically significant increase of Myc in normal compared to tumour tissue (Supplementary file, Fig. **S1**)  Supplementary Information
Genes (18): ADAT1 AIFM2 CADPS CCDC197 CCNK CIMAP2 DNAH3 DNM3 ENPP2 ERCC6L PLG PRKG1 REM1 SLC1A2 SNAPC2 VPS35 VPS41 WARS1

Column: 41598_2023_38681_MOESM1_ESM.pdf-422-DEFB126
Caption: statistically significant increase of Myc in normal compared to tumour tissue (Supplementary file, Fig. **S1**)  Supplementary Information
Genes (18): ADAM18 BCL9L DDX47 DOCK9 FKBP15 FLNB IKZF5 INTS8 KASH5 KCNV1 KLHL2 RAB35 SEC23B TK1 TRIQK WDPCP ZCCHC17 ZNF496

Column: 41598_2023_38681_MOESM1_ESM.pdf-422-IFLTD1
Caption: statistically significant increase of Myc in normal compared to tumour tissue (Supplementary file, Fig. **S1**)  Supplementary Information
Genes (19): ACAT2 ANKRD34A APOH CDC42SE1 CLASP1 CLPB DPYD DTL EXOC3L2 FAT4 GNG8 KIF2C KLF10 KLF5 KLHL21 MITF SAMD12 SYTL4 TSKU

Column: 41598_2023_38681_MOESM1_ESM.pdf-422-MAPKAP1
Caption: statistically significant increase of Myc in normal compared to tumour tissue (Supplementary file, Fig. **S1**)  Supplementary Information
Genes (17): ATP1A1 ATP6AP1 CHRNA1 CNTN5 CTNND2 CYB5R1 DLGAP5 MND1 MRPL37 NOTCH3 RUSC1 SHPRH SLC35A5 SPATA31E1 TMEM250 WNK4 ZNF766

Column: 41598_2023_38681_MOESM1_ESM.pdf-422-PLP1
Caption: statistically significant increase of Myc in normal compared to tumour tissue (Supplementary file, Fig. **S1**)  Supplementary Information
Genes (19): ANXA7 ARID1A CCDC146 CENPA COL4A1 FAF1 FMR1NB GAN GPX5 HDAC2 IGSF21 IQGAP3 KIF13B KIF1B MAP4K5 NRG2 PIGF POLR2A RPS6KA3

Column: 41598_2023_38681_MOESM1_ESM.pdf-423-Unnamed_0
Caption: statistically significant increase of Myc in normal compared to tumour tissue (Supplementary file, Fig. **S1**)  Supplementary Information
Genes (9): EPN2 GLDN HERPUD2 ITGAL MSN SIPA1L2 SLAMF8 SORBS2 SULF1

Column: 41598_2023_38681_MOESM1_ESM.pdf-423-Unnamed_1
Caption: statistically significant increase of Myc in normal compared to tumour tissue (Supplementary file, Fig. **S1**)  Supplementary Information
Genes (9): BTN2A1 CCL22 DCP1A HLA-F JDP2 MARVELD1 PLEKHN1 S100A9 VASH2

Column: 41598_2023_38681_MOESM1_ESM.pdf-423-Unnamed_2
Caption: statistically significant increase of Myc in normal compared to tumour tissue (Supplementary file, Fig. **S1**)  Supplementary Information
Genes (9): FMOD IL10 LMNB2 MAP3K14 NCOA5 PCDHGB7 RNF217 SNX20 TTC9

Column: 41598_2023_38681_MOESM1_ESM.pdf-423-Unnamed_3
Caption: statistically significant increase of Myc in normal compared to tumour tissue (Supplementary file, Fig. **S1**)  Supplementary Information
Genes (9): ARPC1B CTSG EMB GMEB1 IL27RA LRRC14B TRPC4 TRPV5 ZBP1

Column: 41598_2023_38681_MOESM1_ESM.pdf-423-Unnamed_4
Caption: statistically significant increase of Myc in normal compared to tumour tissue (Supplementary file, Fig. **S1**)  Supplementary Information
Genes (9): GPA33 GPR65 MFAP4 MSRB3 RSPO3 SLC39A1 SQOR SRGN STAMBPL1

Column: 41598_2023_38681_MOESM1_ESM.pdf-423-Unnamed_5
Caption: statistically significant increase of Myc in normal compared to tumour tissue (Supplementary file, Fig. **S1**)  Supplementary Information
Genes (9): ASB11 EXOSC9 IRF2BP2 NANS PDLIM5 PRR16 SIPA1 TCEAL5 TMEM51

Column: 41598_2023_38681_MOESM1_ESM.pdf-423-Unnamed_6
Caption: statistically significant increase of Myc in normal compared to tumour tissue (Supplementary file, Fig. **S1**)  Supplementary Information
Genes (9): APAF1 ENTREP2 MEI1 NFATC2 P2RX7 SFXN3 SHKBP1 TNF TTC17

Column: 41598_2023_38681_MOESM1_ESM.pdf-424-HAPLN3
Caption: statistically significant increase of Myc in normal compared to tumour tissue (Supplementary file, Fig. **S1**)  Supplementary Information
Genes (26): ADAMTS4 ARL4C CDC42EP1 CITED4 COL16A1 COL1A1 COL5A1 COL8A1 CXCL1 CXCL2 FJX1 ICAM1 IGFN1 IL6 KRT86 MEX3D NLRP3 PLAUR PXDC1 SPHK1 SPON2 SPSB1 THBD TM4SF4 TNFAIP3 TUBB3

Column: 41598_2023_38681_MOESM1_ESM.pdf-424-BAZ1A
Caption: statistically significant increase of Myc in normal compared to tumour tissue (Supplementary file, Fig. **S1**)  Supplementary Information
Genes (25): ACKR1 AEBP1 ASPHD1 BMP2 CLCF1 FGFR1 GATA6 GDPD5 IRF8 MAMLD1 MAP3K8 MKX MLKL NFKBIE PDGFB POGLUT2 PRR7 RIN1 RIPK2 RXFP2 SCGN SCX SERPINF1 TICAM1 UPP1

Column: 41598_2023_38681_MOESM1_ESM.pdf-424-CSDA
Caption: statistically significant increase of Myc in normal compared to tumour tissue (Supplementary file, Fig. **S1**)  Supplementary Information
Genes (25): ARF6 CD80 CRYGD CTSZ CX3CL1 DUSP14 FERMT3 HCK IFITM1 IFNAR2 IFNGR2 LGALS1 MYO1F NECTIN2 NR0B1 PRRX2 PRXL2C PYCR1 RAB35 RASSF5 RNF122 SH3BGRL3 SPI1 SRSF12 TRABD2A

Column: 41598_2023_38681_MOESM1_ESM.pdf-424-HLA-B
Caption: statistically significant increase of Myc in normal compared to tumour tissue (Supplementary file, Fig. **S1**)  Supplementary Information
Genes (26): ANTXR1 ARHGAP15 CDCA4 CFL1 COL18A1 DPEP2 DYRK2 FGD2 GPSM3 GRK6 HAVCR1 HIVEP3 JAK3 KRTAP2-1 MC1R MFGE8 MMP16 NIFK PFN1 PMP22 PSTPIP1 RAI14 SCGB1D4 SIX3 THBS3 TMEM119

Column: 41598_2023_38681_MOESM1_ESM.pdf-424-KCTD11
Caption: statistically significant increase of Myc in normal compared to tumour tissue (Supplementary file, Fig. **S1**)  Supplementary Information
Genes (26): ANXA2 BEST1 C5orf58 CCN5 CCNK CD3D CNGB1 CYP19A1 DENND5A FFAR2 FKBP10 HAS2 HIVEP1 HLA-A IMPDH2 LIX1L MYH9 NAALADL1 NLGN4X PCDHGA5 PLAAT4 PPP1R15B RRP12 SAMHD1 TMEM39B VAV1

Column: 41598_2023_38681_MOESM1_ESM.pdf-424-PMEPA1
Caption: statistically significant increase of Myc in normal compared to tumour tissue (Supplementary file, Fig. **S1**)  Supplementary Information
Genes (25): ACTR3 ADAMTS16 AFF3 ARHGAP9 ATP1B4 CCL20 CLCC1 CRTAM CSNK1D DOK3 FATE1 HFE IER3 IGDCC4 IL23A LY9 MS4A7 OAS2 PGBD1 PITPNM1 PTTG1 QRFPR RHOA VEGFD ZC3H12A

Column: 41598_2023_38681_MOESM1_ESM.pdf-424-PRND
Caption: statistically significant increase of Myc in normal compared to tumour tissue (Supplementary file, Fig. **S1**)  Supplementary Information
Genes (26): ACHE ANXA5 ATG7 BIN2 BRPF1 C11orf87 CDH11 CNN3 CNPY3 EBF2 EPOP GGN GZMH HIC1 ITGB8 JPH2 LONRF1 MRAS MRTFA PILRA RNF175 RNF19A SH2B2 TCN1 UTP11 WDR43

Column: 41598_2023_38681_MOESM1_ESM.pdf-424-ZNF532
Caption: statistically significant increase of Myc in normal compared to tumour tissue (Supplementary file, Fig. **S1**)  Supplementary Information
Genes (25): ABI3BP ARVCF ATF5 CHN1 CMA1 CTSW DNAJA4 GAPT GPR37L1 IRAK3 KCTD17 MACC1 MARCKS MS4A4A MTHFD1L NCEH1 NCMAP NDN NOP58 POLR1E PRG2 RNF112 TENT5A TEX10 TTYH2

Column: 41598_2023_38681_MOESM1_ESM.pdf-424-ANXA6
Caption: statistically significant increase of Myc in normal compared to tumour tissue (Supplementary file, Fig. **S1**)  Supplementary Information
Genes (26): ADGRA2 ARHGAP10 ARMC5 CADPS CCDC85B CCNL1 CD180 CDC20 CHRDL1 CTPS1 DPF1 FGF13 FYB1 GUCY1B1 IL2RB ITGB6 KRT81 LDLR P2RY10 PACS1 RGS3 SP110 TIFAB TTC28 TVP23A ZBTB47

Column: 41598_2023_38681_MOESM1_ESM.pdf-424-GAP43
Caption: statistically significant increase of Myc in normal compared to tumour tissue (Supplementary file, Fig. **S1**)  Supplementary Information
Genes (25): ABL1 AP2A1 ARHGEF6 ASB2 CYP11A1 ELL GDF10 IRAK1 KDM5B KIF20A MAML1 MYL9 MYLK2 OPN3 PTMS RBBP8 SAMD4B SHISAL2A SNX22 SOX8 SPATS2L SPEG TAX1BP3 TMEM200A TMEM255B

Column: 41598_2023_38681_MOESM1_ESM.pdf-424-CLGN
Caption: statistically significant increase of Myc in normal compared to tumour tissue (Supplementary file, Fig. **S1**)  Supplementary Information
Genes (23): CBR3 CYBB CYBRD1 ENG INTS15 LPAR1 MICAL3 MKI67 NXN OASL PCDHGA6 PGM2L1 PHETA2 RCAN1 RCSD1 RNF166 RRM2 SELENON SPRED3 ST8SIA4 TRIM11 UTP3 ZNF263

Column: 41598_2023_38681_MOESM1_ESM.pdf-425-ICAM4
Caption: statistically significant increase of Myc in normal compared to tumour tissue (Supplementary file, Fig. **S1**)  Supplementary Information
Genes (25): ADGRB2 ANGPTL7 ASCL1 CCIN CCL2 CMTM3 COL11A1 COL1A2 CSF1 CXCL6 DNAJB5 ELN EMILIN2 MARCHF3 MMP14 NUMBL PDLIM1 PDLIM7 PLEKHO2 SELE SFRP4 SYNC THBS2 TNFRSF1A WNT2B

Column: 41598_2023_38681_MOESM1_ESM.pdf-425-UBE2S
Caption: statistically significant increase of Myc in normal compared to tumour tissue (Supplementary file, Fig. **S1**)  Supplementary Information
Genes (26): ADAM19 BTBD19 C1orf198 CAMK2N2 CD74 GPR37 GPR84 IER5 IFI16 MAP3K12 MMP19 NABP1 NFKB1 NFKB2 NKAIN4 PRAM1 PROCR RHOU SDS SH2D5 SLC38A8 STAC3 SULT1C4 TLNRD1 TUBB6 UBE2I

Column: 41598_2023_38681_MOESM1_ESM.pdf-425-KIF7
Caption: statistically significant increase of Myc in normal compared to tumour tissue (Supplementary file, Fig. **S1**)  Supplementary Information
Genes (26): BEAN1 C1QB C1orf162 CCDC184 CCN2 CILP2 ETS1 GLIPR1 HCLS1 HLA-DPB1 HOMER3 IL4I1 ITK LDLRAD3 LILRA4 MCL1 MT1A MXRA8 NCF2 PCDHB14 PIWIL4 RAC2 RIMS4 SERTM1 SLC15A3 SOX7

Column: 41598_2023_38681_MOESM1_ESM.pdf-425-RRAS
Caption: statistically significant increase of Myc in normal compared to tumour tissue (Supplementary file, Fig. **S1**)  Supplementary Information
Genes (26): ADCY7 ALOX5 ARID5B C19orf38 CD5 CD6 CFTR DUSP8 ELF4 FAM180B HLA-DQB2 HM13 HNRNPA0 KLF7 LRFN5 MB21D2 MFRP MIDN MYBL1 PTGFRN RHOH RSPO1 SACK1G SLIT3 SRM STXBP1

Column: 41598_2023_38681_MOESM1_ESM.pdf-425-FBXL12
Caption: statistically significant increase of Myc in normal compared to tumour tissue (Supplementary file, Fig. **S1**)  Supplementary Information
Genes (25): ARHGDIA ARL4A ARL8A BMAL2 BMP15 CACNB3 CALHM6 CBFB CHSY3 CTLA4 DAPL1 GRID1 GXYLT2 KIAA0930 KMT5A LEFTY2 MMP25 PATE4 PIMREG RGL4 SLAMF1 SLAMF6 TES TSHZ3 WIPF1

Column: 41598_2023_38681_MOESM1_ESM.pdf-425-TFPI2
Caption: statistically significant increase of Myc in normal compared to tumour tissue (Supplementary file, Fig. **S1**)  Supplementary Information
Genes (25): ADAM15 C17orf107 C1QL2 C1QTNF4 CACNA1I CAPZB CCNJ CD247 COPZ2 CRLF1 CSF1R DDX60L EBI3 IL31RA LHX6 LURAP1L MS4A6A NMI PDE4B SH3BP1 SKI TAP2 UNC13D ZNF622 ZNF831

Column: 41598_2023_38681_MOESM1_ESM.pdf-425-EPR1
Caption: statistically significant increase of Myc in normal compared to tumour tissue (Supplementary file, Fig. **S1**)  Supplementary Information
Genes (26): ADGRE2 ATG101 CFAP184 CRLF3 CST2 DAGLB EVA1C FHIP1B GEM GNB1L KRTAP1-3 LTA MAP1B MARCO RIPOR2 SAP30 SMTN ST3GAL2 STX1A TMEM132A TRIP10 TRPM8 U2AF1 VCL WNT7A ZNF787

Column: 41598_2023_38681_MOESM1_ESM.pdf-425-PLCH1
Caption: statistically significant increase of Myc in normal compared to tumour tissue (Supplementary file, Fig. **S1**)  Supplementary Information
Genes (25): ADAMTS9 AFF2 AIM2 CCND2 CD8A CLEC4F CXorf49B FCGR2B FCHO1 GPR161 IFI30 MAGEB18 MFSD2B MOB3A RAB8B SF3A2 SLC25A32 SLFN12L TEX13B TMEM132B TNIP3 TULP3 VANGL2 ZCCHC12 ZPR1

Column: 41598_2023_38681_MOESM1_ESM.pdf-425-MAPKAPK2
Caption: statistically significant increase of Myc in normal compared to tumour tissue (Supplementary file, Fig. **S1**)  Supplementary Information
Genes (26): ADCY3 BRSK1 CACNA1G CASP3 CASP5 CATSPER1 CMKLR1 EVI2A FBXL7 FES FRMD5 HGSNAT IL17B KLRB1 LPXN NLRC4 NUTF2 OSM PDP1 RAPGEF5 SMARCD1 STAG3 TLR4 TMEM131L WDR62 ZNF423

Column: 41598_2023_38681_MOESM1_ESM.pdf-425-IL15RA
Caption: statistically significant increase of Myc in normal compared to tumour tissue (Supplementary file, Fig. **S1**)  Supplementary Information
Genes (24): B3GNT9 CARMIL2 CD1D CDH7 CSF2 CYB5R2 FKBP7 G6PD IWS1 MAPRE1 MMP15 MSR1 PCDHB13 PER2 PON2 PPP1R12B RCC1 RETREG1 SCARA5 SHTN1 SIX1 SPC24 TM4SF1 TSPAN4

Column: 41598_2023_38681_MOESM1_ESM.pdf-425-TRPC2
Caption: statistically significant increase of Myc in normal compared to tumour tissue (Supplementary file, Fig. **S1**)  Supplementary Information
Genes (26): AATF APOBR ARRDC5 CBFA2T3 CDT1 GARIN2 IGSF21 IL11 LRIG1 MAFF MICB NAA38 NFE2L2 NOLC1 NRXN3 OPALIN PBDC1 RASL12 RD3 SIAH1 TEP1 TJP1 TNC TTYH3 UGDH ZNF597

Column: 41598_2023_38681_MOESM1_ESM.pdf-426-PCOLCE
Caption: statistically significant increase of Myc in normal compared to tumour tissue (Supplementary file, Fig. **S1**)  Supplementary Information
Genes (25): AKAP12 CCDC80 CXCL3 DLGAP1 FSCN1 GPRIN1 HELZ2 HK3 HS3ST1 IFFO2 KRTAP1-1 MDK MTCL3 NFKBIA PODNL1 PPP1R18 RCN3 RELB THBS1 TIMP1 TNFSF9 TRH TYMP UGCG ZYX

Column: 41598_2023_38681_MOESM1_ESM.pdf-426-CTXN1
Caption: statistically significant increase of Myc in normal compared to tumour tissue (Supplementary file, Fig. **S1**)  Supplementary Information
Genes (26): ADAMTS12 ADAMTSL4 CCN4 CHIC2 CLEC12A CRP DAPK3 EFHD2 FCAR FGR GPC4 GZMB LCP2 LRRN1 LZTS1 MARCKSL1 MEIS3 MMP2 SEMA7A SFRP2 SLC35C1 TAP1 TIPE3 TLE1 VCAM1 ZNF365

Column: 41598_2023_38681_MOESM1_ESM.pdf-426-HCST
Caption: statistically significant increase of Myc in normal compared to tumour tissue (Supplementary file, Fig. **S1**)  Supplementary Information
Genes (26): ADAMTS3 AFAP1 BBC3 BCL3 CDH6 CDKN3 CFH CSF3R DISP3 DOK1 DPPA2 FBLIM1 ITPRIP KLF2 LAMP5 LST1 LTBP2 MAN2B1 NAMPT NAV3 NFIL3 ODAD2 PLTP PTPRE RETN ULBP2

Column: 41598_2023_38681_MOESM1_ESM.pdf-426-ITGBL1
Caption: statistically significant increase of Myc in normal compared to tumour tissue (Supplementary file, Fig. **S1**)  Supplementary Information
Genes (25): ADAM8 AMMECR1L C10orf105 CDON CNR1 FUT7 GBGT1 GFPT2 HLA-E HSPA5 LAIR1 LRRC8E MEF2D NCF1 NMT2 NRP2 PALLD PIK3R5 PSMB9 SHANK1 SMOX STK10 TAF5L UBAP1 WTAP

Column: 41598_2023_38681_MOESM1_ESM.pdf-426-SEMA4C
Caption: statistically significant increase of Myc in normal compared to tumour tissue (Supplementary file, Fig. **S1**)  Supplementary Information
Genes (25): ABL2 B3GNT7 BEND6 CD96 CDHR1 CEMIP CRACR2A CSTA CXCL11 DEF6 DOCK2 FPR3 GAB3 GTPBP2 HAMP MED26 NFATC1 NME1-NME2 PHC2 PRC1 PRG4 PYHIN1 TRIM47 UCN2 VEGFC

Column: 41598_2023_38681_MOESM1_ESM.pdf-426-ACAP1
Caption: statistically significant increase of Myc in normal compared to tumour tissue (Supplementary file, Fig. **S1**)  Supplementary Information
Genes (25): ACVRL1 ANKRD35 AVEN C4A CD163 CD2 CDC42EP4 CDK2AP2 CDKN1A CSRP1 DEFB103B GAL3ST4 HTRA4 IMPDH1 KLHL6 NME8 PLOD3 PPIC RAB20 RAB33A RNASE1 RNASE6 SIRPB2 SYT16 WDR82

Column: 41598_2023_38681_MOESM1_ESM.pdf-426-PCDHGB1
Caption: statistically significant increase of Myc in normal compared to tumour tissue (Supplementary file, Fig. **S1**)  Supplementary Information
Genes (26): ATF4 BACC1 BTLA C1orf216 C2CD4A CEP170 CYTH1 DCBLD2 DDX27 DYRK3 ESYT1 KLK5 MCEMP1 MET NIBAN2 PCDHB2 PIK3CD RGS9 RUNDC3A SCIMP SLCO2A1 SNAI3 STIM1 SYN1 TREML2 TXNDC5

Column: 41598_2023_38681_MOESM1_ESM.pdf-426-COL7A1
Caption: statistically significant increase of Myc in normal compared to tumour tissue (Supplementary file, Fig. **S1**)  Supplementary Information
Genes (24): ARHGAP20 ASF1B BHLHE40 BTN3A3 C7orf57 CAV1 FCRL6 FFAR3 FNDC4 FOSB HAPSTR1 LILRA3 MARCHF4 MYLK PLEKHM2 PYGM RBM15B SIRPB1 SLC35H1 SPECC1 STX4 TDG TRA2B ZAP70

Column: 41598_2023_38681_MOESM1_ESM.pdf-426-PLP2
Caption: statistically significant increase of Myc in normal compared to tumour tissue (Supplementary file, Fig. **S1**)  Supplementary Information
Genes (23): ALK ANK1 B4GALT1 CD163L1 CD1E CNRIP1 CYSLTR1 E2F1 EGLN2 EZR KCNH8 NETO1 OSBPL10 PKIB PPP1R12A PPP1R14B RNF182 SIAH2 TAL1 TBC1D2B TREM2 WDR44 WFDC2

Column: 41598_2023_38681_MOESM1_ESM.pdf-426-POLR3C
Caption: statistically significant increase of Myc in normal compared to tumour tissue (Supplementary file, Fig. **S1**)  Supplementary Information
Genes (25): ANKLE2 CD84 COL12A1 COLQ EIF1 EMID1 FERMT2 FLT3LG GNA13 GNB1 IBSP IKBKG KCNK7 KXD1 OR10A2 P4HA3 PPAN RASGRP2 SCHIP1 SKA1 SULT4A1 TENT4A TMEM185B TRAF4 ZNF428

Column: 41598_2023_38681_MOESM1_ESM.pdf-426-TUBB
Caption: statistically significant increase of Myc in normal compared to tumour tissue (Supplementary file, Fig. **S1**)  Supplementary Information
Genes (26): ADAM9 ADAMDEC1 ADCYAP1 ATP2B1 AXIN1 CAMK1 CLIC2 CMTM5 CNOT12 CXCL9 EREG FOXP3 GBX2 JPH3 LY6E MATK MELK NKG7 PCDHB11 PIGZ RTN1 SEL1L2 TMED9 ZNF250 ZNF35 ZNF496

Column: 41598_2023_38681_MOESM1_ESM.pdf-427-GBP1
Caption: statistically significant increase of Myc in normal compared to tumour tissue (Supplementary file, Fig. **S1**)  Supplementary Information
Genes (25): ADAMTS2 ATP1A3 BCL2A1 C1QTNF6 CCL4 CD276 COL3A1 COMP DLGAP4 FNDC1 GLIPR2 HAS1 LRRC59 MAGED4B MAP7D1 MFAP5 PEA15 PTPN1 PVR RELT RRAD SERPINE1 SYCE1L TWIST2 WIF1

Column: 41598_2023_38681_MOESM1_ESM.pdf-427-NFIX
Caption: statistically significant increase of Myc in normal compared to tumour tissue (Supplementary file, Fig. **S1**)  Supplementary Information
Genes (26): AHNAK2 ARHGAP17 ARID5A CD300LB CD72 CDC42SE1 CNKSR2 COL6A3 CSNK1E FADS3 GBP2 GNAI2 HSPB8 IL1R1 KCNT2 KRT80 MYRF NFKBIZ NGFR NNMT OR2B11 OXTR PDGFRL RASSF2 STING1 THBS4

Column: 41598_2023_38681_MOESM1_ESM.pdf-427-PRRX1
Caption: statistically significant increase of Myc in normal compared to tumour tissue (Supplementary file, Fig. **S1**)  Supplementary Information
Genes (26): C1QTNF2 CEACAM21 DDX5 EPSTI1 FMNL1 GDF1 GLI1 GMIP GPR171 IGFBP6 JADE1 MAP4K4 MEX3C MSC MT2A MTHFD2 MYD88 PARVG PIGR PLEKHG2 PSTPIP2 PUM3 SDC3 SELPLG SPRY4 TUBA1B

Column: 41598_2023_38681_MOESM1_ESM.pdf-427-NKIRAS2
Caption: statistically significant increase of Myc in normal compared to tumour tissue (Supplementary file, Fig. **S1**)  Supplementary Information
Genes (24): ARHGAP30 CHPF2 DDAH2 EFEMP1 GOLGA7B ITGB2 LAPTM5 LAT2 LIMK1 LRP1 LRRC41 LY96 METTL21C P3H3 PANX1 R3HDM4 SDC4 SGK1 STS TEAD3 TNFRSF9 TRAT1 TTC39C TXLNB

Column: 41598_2023_38681_MOESM1_ESM.pdf-427-CSF3
Caption: statistically significant increase of Myc in normal compared to tumour tissue (Supplementary file, Fig. **S1**)  Supplementary Information
Genes (24): ADCY2 AGAP2 ALPK2 CEACAM3 CRYBB1 EEPD1 F2RL3 FBLN7 HAVCR2 IL12RB1 LYPD1 NECAP2 NMNAT2 PLA2G7 RAB42 S1PR4 SMURF1 SOX4 SPRY2 STAB1 SVIL TRANK1 WASF1 YPEL4

Column: 41598_2023_38681_MOESM1_ESM.pdf-427-BIRC7
Caption: statistically significant increase of Myc in normal compared to tumour tissue (Supplementary file, Fig. **S1**)  Supplementary Information
Genes (24): C2CD4B CCDC141 CCDC81 CCDC9 CCL21 CLEC12B CLEC4E CRELD2 DUSP5 ECE1 EDN1 FHAD1 FOSL2 GFI1 GZMK IL2RG INPP5D LRG1 MICALL2 NPFFR2 TBCCD1 TMEM71 TNFRSF10A UNC93B1

Column: 41598_2023_38681_MOESM1_ESM.pdf-427-PTPRCAP
Caption: statistically significant increase of Myc in normal compared to tumour tissue (Supplementary file, Fig. **S1**)  Supplementary Information
Genes (25): ARHGAP45 BACH2 BTN3A2 C11orf21 CALR CCR5 CD52 CHODL EID3 EVL ITIH3 KIFC1 MPZL1 PCDHB12 PDGFRB PIP4K2A RIPK1 SEMA3A SLC18A1 SPOCD1 SYT4 TASL TBC1D10C TNFSF18 YWHAZ

Column: 41598_2023_38681_MOESM1_ESM.pdf-427-DDX3X
Caption: statistically significant increase of Myc in normal compared to tumour tissue (Supplementary file, Fig. **S1**)  Supplementary Information
Genes (25): ANKRD50 ATP2B4 C16orf54 CASS4 CHST11 CYBA DNMT3B DONSON EOMES EVI2B GABPB1 GSN ITPRIPL1 LILRB5 LYAR MNT NLRP1 PDPN PEAK3 PLBD2 RSU1 SIGLEC10 SUSD6 TMEM156 ZHX2

Column: 41598_2023_38681_MOESM1_ESM.pdf-427-SEPT1
Caption: statistically significant increase of Myc in normal compared to tumour tissue (Supplementary file, Fig. **S1**)  Supplementary Information
Genes (25): ADARB1 AJUBA AKNA AMOTL2 ARRDC2 BHLHE40 C1QTNF3 CBLN4 CHST7 CKS2 CLIC3 CPXM1 GLT8D2 LAMA2 MFAP2 MOBP PRPF38B RAB34 RBM7 RFC2 RNASE2 RTKN2 SELP TRIM27 UBE2Z

Column: 41598_2023_38681_MOESM1_ESM.pdf-427-CHRM4
Caption: statistically significant increase of Myc in normal compared to tumour tissue (Supplementary file, Fig. **S1**)  Supplementary Information
Genes (26): BIK CASQ1 CAVIN2 CD38 CHEK2 CRLF2 DENND3 DUSP1 FAM78A GDF11 KCNMB1 KIF4A LASP1 LMNB1 NAB1 OPN5 RAB43 RAMP3 RNF149 SSBP4 TAC4 TCF23 TET3 TOE1 TP53RK TPBG

Column: 41598_2023_38681_MOESM1_ESM.pdf-427-CIB2
Caption: statistically significant increase of Myc in normal compared to tumour tissue (Supplementary file, Fig. **S1**)  Supplementary Information
Genes (26): CCDC137 CD55 CKLF CRIP1 CSPG4 DCX DYNLL1 EEF1D EOGT GFRA2 ITGA9 ITPKA MED15 MEST P2RY6 PCDHA4 PLCB2 PUS1 RPGRIP1 RYBP STK17A TLX2 TPSAB1 XCL1 YTHDF2 ZFP36L1

Column: 41598_2023_38681_MOESM1_ESM.pdf-428-BYSL
Caption: statistically significant increase of Myc in normal compared to tumour tissue (Supplementary file, Fig. **S1**)  Supplementary Information
Genes (24): B4GALT5 C1R DLC1 EIF4A1 EMP3 GHRH HTN3 IFITM3 KLF16 KLF4 KRTAP9-9 NINJ2 OSCAR PLA2G2A PLEKHA4 PLK3 PXDN RHOG SAMD4A SOCS3 TGFB3 TRIM43 TRIM48 XIRP1

Column: 41598_2023_38681_MOESM1_ESM.pdf-428-TMSB10
Caption: statistically significant increase of Myc in normal compared to tumour tissue (Supplementary file, Fig. **S1**)  Supplementary Information
Genes (25): ANKRD13B C1QA CARS1 CD300LF CNIH2 CPA4 DTX3L FILIP1L GNL2 IGF1 LGALS9C LRRN4 MILR1 PIM1 PML PRICKLE1 RASA3 RBM46 RHBDF2 SAMD14 SIGLEC1 SPARC TNFRSF1B TTLL7 TWF2

Column: 41598_2023_38681_MOESM1_ESM.pdf-428-LRAT
Caption: statistically significant increase of Myc in normal compared to tumour tissue (Supplementary file, Fig. **S1**)  Supplementary Information
Genes (26): ALDH1L2 C1RL CAVIN1 CCRL2 CDH23 CENPW CORO7 CSRNP1 FBN1 FCER1G FCGR1A FEZ1 FOSL1 GMFG HTR3A MANF MAP1LC3C MEGF11 MESP2 MICAL1 NLRC5 NLRP12 PRDM1 SH3PXD2B TUBA1C UTF1

Column: 41598_2023_38681_MOESM1_ESM.pdf-428-TLR2
Caption: statistically significant increase of Myc in normal compared to tumour tissue (Supplementary file, Fig. **S1**)  Supplementary Information
Genes (26): APBB1IP CASP1 CCL5 CD28 CSGALNACT2 CYP2C9 DPYSL3 HLA-DMA ICOS KCTD5 KRT23 KRT33A KRT75 LRIT2 NCF4 NUP62 OMD PALD1 RAB31 RGS4 SEL1L3 SLC24A4 SMCO2 STEAP4 TNFRSF12A WNT6

Column: 41598_2023_38681_MOESM1_ESM.pdf-428-SH3RF3
Caption: statistically significant increase of Myc in normal compared to tumour tissue (Supplementary file, Fig. **S1**)  Supplementary Information
Genes (25): A4GALT AADACL2 ARMC3 CD53 CXCL10 DISC1 EPHA7 FGF7 FRMD8 GPR132 GRK5 GZMA IFNGR1 KCNB2 KLF10 LAMA4 PDZD4 PIK3R6 RALGDS RPS2 SH3GL1 SMARCD3 TNFRSF4 VSIR WDR46

Column: 41598_2023_38681_MOESM1_ESM.pdf-428-IQGAP3
Caption: statistically significant increase of Myc in normal compared to tumour tissue (Supplementary file, Fig. **S1**)  Supplementary Information
Genes (26): ACTG1 APOBEC3C B3GNT5 BID CD33 CRISPLD1 DCUN1D5 DDX21 IKZF1 IL2RA IL34 KLF8 LDLRAD2 MCAM PCDHB15 PCDHB9 PCED1B PPP4R1 PSMB2 SDK1 SIRAL2 SLC32A1 SLC35F6 STAT6 TAGAP UBA7

Column: 41598_2023_38681_MOESM1_ESM.pdf-428-DUSP23
Caption: statistically significant increase of Myc in normal compared to tumour tissue (Supplementary file, Fig. **S1**)  Supplementary Information
Genes (26): ACTA2 ADAM33 APOBEC3D ASAP1 C3 CADM4 CYBC1 EIF2AK3 FCMR HEPH IL7 ITSN1 MX1 NKX6-1 OAS3 ODF2 PHLDB1 PTPN2 RGMA RGS10 ROM1 RUNX2 SLC11A1 TMEM59L TRAF1 ZBTB8A

Column: 41598_2023_38681_MOESM1_ESM.pdf-428-LAMP3
Caption: statistically significant increase of Myc in normal compared to tumour tissue (Supplementary file, Fig. **S1**)  Supplementary Information
Genes (26): AIPL1 CEP55 DIPK2B DNAJC5B ERICH5 FOXC2 GALNT1 GTPBP4 IL18RAP ILK LEF1 LRRC32 NAB2 NOP16 NPC1 NRAS NUDT10 PABPC4 PDCD1 PLEKHG4 PRKCH RHPN2 TGFB1 TMEM121B TNFRSF18 UCK2

Column: 41598_2023_38681_MOESM1_ESM.pdf-428-PBK
Caption: statistically significant increase of Myc in normal compared to tumour tissue (Supplementary file, Fig. **S1**)  Supplementary Information
Genes (24): CAMK1D CCT5 CST3 EVA1A FAR2 FCGR3A FGF16 GFRA1 HAS3 IDUA IRF4 MACF1 MICALL1 PAK1IP1 PYGL RND1 RPE65 STIP1 TMEM151A TNNI2 TRIM16 VASN WDFY4 ZNF668

Column: 41598_2023_38681_MOESM1_ESM.pdf-428-CRY1
Caption: statistically significant increase of Myc in normal compared to tumour tissue (Supplementary file, Fig. **S1**)  Supplementary Information
Genes (26): APBA1 CD2BP2 CD40 CEBPG DCDC2 FAM135B FGD1 GNB2 HASPIN HJURP IFI44L IGFL2 KCNA10 MYO1D NOD1 PCDHGB2 PRKD2 RAB23 RFX8 RIGI SPATA12 SPRED2 TAF1D TGM2 TRIO ZNF608

Column: 41598_2023_38681_MOESM1_ESM.pdf-428-JAM3
Caption: statistically significant increase of Myc in normal compared to tumour tissue (Supplementary file, Fig. **S1**)  Supplementary Information
Genes (25): AOC3 CAV2 CCR8 CD200R1 CUX2 DNTTIP1 FAIM2 FAM110C FAM177B GAS7 GPR141 IFFO1 LAX1 MYL12A NCR3 PDLIM3 PTPN6 RPS6KL1 RRP1 SHOX2 SLC43A3 TLE4 TPM4 TPX2 TSSC4

Column: 41598_2023_38681_MOESM1_ESM.pdf-429-BATF3
Caption: statistically significant increase of Myc in normal compared to tumour tissue (Supplementary file, Fig. **S1**)  Supplementary Information
Genes (24): ANXA1 CCKBR CD177 CNTNAP1 COL6A2 CXCL16 EXT1 HNRNPCL1 KCNA6 KLK8 LILRA6 LOXL1 MAGED4 MAP7D3 MEDAG MEGF6 PTX3 RARA RND3 SCARF2 SLC2A3 TFE3 THEMIS2 TPM1

Column: 41598_2023_38681_MOESM1_ESM.pdf-429-RAB32
Caption: statistically significant increase of Myc in normal compared to tumour tissue (Supplementary file, Fig. **S1**)  Supplementary Information
Genes (23): ABCB4 CD248 ISLR KIF3C MATN3 MED17 MYOZ3 NDEL1 NT5DC3 PAQR4 PRAG1 PTRH2 S1PR2 SBSPON SERPING1 SH2B3 SHISA5 SLC9B2 SOD2 TNFRSF10B TRPV2 UNC5A ZNF469

Column: 41598_2023_38681_MOESM1_ESM.pdf-429-BMPER
Caption: statistically significant increase of Myc in normal compared to tumour tissue (Supplementary file, Fig. **S1**)  Supplementary Information
Genes (25): BASP1 CASP4 CCDC50 CD14 CD40LG CD69 DACT1 DEGS1 DPYSL4 FBLN1 FGF21 HKDC1 INMT ISG20 LILRA2 MX2 PAPLN PTP4A3 PYCARD SERPINA3 SLC2A10 SRPX TNFSF8 VIPR2 ZMYND15

Column: 41598_2023_38681_MOESM1_ESM.pdf-429-ALOX5AP
Caption: statistically significant increase of Myc in normal compared to tumour tissue (Supplementary file, Fig. **S1**)  Supplementary Information
Genes (24): ACTN4 AOAH APOBEC3F BIRC3 CD200 CD4 CD7 CLDN1 ENAH HSP90B1 IL21R LY86 LYZ NRP1 PARP9 POU2F2 RASSF1 RCVRN RELL1 RIN3 SEC24D SH2D2A SLC52A2 TRIM38

Column: 41598_2023_38681_MOESM1_ESM.pdf-429-GGTA1
Caption: statistically significant increase of Myc in normal compared to tumour tissue (Supplementary file, Fig. **S1**)  Supplementary Information
Genes (26): BST2 C2 CD93 CLEC10A CLEC2B CLEC4A COL13A1 CSRNP2 CYTIP EML3 EZH2 FAM167B GNAI3 H4C11 HLA-DPA1 IFI27 ISG15 LIPN MAK MAP1S PHF13 RUFY4 SCN1B SLC17A2 STMN3 WNT10B

Column: 41598_2023_38681_MOESM1_ESM.pdf-429-MAP4K1
Caption: statistically significant increase of Myc in normal compared to tumour tissue (Supplementary file, Fig. **S1**)  Supplementary Information
Genes (23): CALD1 CALU CCDC120 CD48 CDC42EP5 CLEC7A COL8A2 CXCR3 CYTH4 DSE ETV7 FAM110A FAM53C FST H2AX HOPX ISG20L2 OR10K2 PPARD RTP5 SH2D1A SMPDL3B TCEAL7

Column: 41598_2023_38681_MOESM1_ESM.pdf-429-NPFFR1
Caption: statistically significant increase of Myc in normal compared to tumour tissue (Supplementary file, Fig. **S1**)  Supplementary Information
Genes (26): ADAM2 BIRC5 CD3G CENPM CLEC1A COL10A1 ERF FLI1 FSHR GADD45B GASK1B GRN IZUMO1R KPLCE LYPD5 MAFB MED6 NID1 NOPCHAP1 OGN OLFML1 SH3PXD2A SLC37A1 SNAI2 SRF VPS37C

Column: 41598_2023_38681_MOESM1_ESM.pdf-429-TRIB1
Caption: statistically significant increase of Myc in normal compared to tumour tissue (Supplementary file, Fig. **S1**)  Supplementary Information
Genes (26): ACAN ADGRE1 ARHGEF1 BCL10 CCNB2 CELSR3 CIITA CRYAB CSK CTDNEP1 DCHS1 EBF1 F10 FAM110B GDAP1L1 GPR19 HECA IL17D KLHDC7B LRRFIP2 PCDHGA12 PELO RBBP6 RCE1 RPS6KA4 ZSWIM6

Column: 41598_2023_38681_MOESM1_ESM.pdf-429-S100A2
Caption: statistically significant increase of Myc in normal compared to tumour tissue (Supplementary file, Fig. **S1**)  Supplementary Information
Genes (25): ADAMTS18 ARHGAP25 ENPP1 FBXL19 GNL1 GPR55 GRAP2 INHBB ITGA11 MROH9 NAGK NUSAP1 OTOF PALM2AKAP2 PARP8 PLA2G5 PLXDC2 POLR2D RNF19B S1PR5 SIGLEC14 SNAPC2 SPATA2L STOM ZCCHC24
